Paper: PMC11717350
Source: Rummagene, which extracts columns of genes from supplementary tables. Genes are given as human symbols even where the study used another organism, and not in the table's order.

Column: bpae098.nxml-Table_3-Genes
Genes (7): CDKN2A CDKN2B EBF1 ETV6 IKZF1 PAX5 RB1
